Gene lists read by software from the paper's tables and supplementary files (Rummagene). Names were converted to human gene symbols, whatever the organism studied; row order is not kept.

Genes (34): A1BG, A2ML1, AANAT, ABCA3, ABCB5, ABCG5, ABI3, ABLIM3, ABO, ABR, ABRA, ACMSD, ACOT11, ACOT4, ACOT8, ACOXL, ACP4, ACP5, ACSBG1, ACSBG2, ACSL5, ACSS1, ACTA1, ACTG1, ACTG2, ACTL6B, ACTL7B, ACTL8, ACTN2, ASIC2, EPHX3, EPHX4, LMTK1, PXYLP1
Column: pone.0104158.s010.pdf-0-SYMBOL
Caption: GSTP1 [13], [14] were also found to be similarly hypermethylated in our tumor samples (**Table S5**)  4416 differentially methylated CpG loci between tumors and adjacent non-tumorous tissues. (PDF)  Click here for additional data file

Genes (41): ACY3, ADAM12, ADAM18, ADAM19, ADAM2, ADAM21, ADAM23, ADAM29, ADAM33, ADAM8, ADAMTS14, ADAMTS15, ADAMTS7, ADAMTS8, ADAMTSL1, ADCY3, ADCY4, ADCY5, ADCYAP1, ADORA1, ADORA2A, ADORA3, ADRA1A, ADRA1D, ADRA2B, ADRA2C, ADRB1, ADRB3, AEBP1, AFAP1, AGR2, AGT, AGXT, AHCTF1, AHSG, AIM2, AIPL1, AIRE, AJAP1, AKR7L, APLNR
Column: pone.0104158.s010.pdf-1-ACY1

Genes (34): AKAP10, AKAP12, AKAP3, AKR1B1, AKR1B10, AKT3, ALDH1A2, ALDH1A3, ALDH3B2, ALDOC, ALK, ALOX12, ALOX12B, ALOX15, ALOX5, ALPL, ALPP, ALX4, AMBP, AMH, AMIGO2, AMPD3, AMPH, AMY1A, AMY2A, ANGPT4, ANGPTL5, ANGPTL7, ANK1, ANK2, ANKMY1, CATSPERT, KANK1, PALM2AKAP2
Column: pone.0104158.s010.pdf-2-AK1

Genes (33): ANKLE1, ANKRD30A, ANKRD33, ANKRD45, ANKRD7, ANP32D, ANPEP, ANXA9, AOAH, AP3B2, AP3M2, APBA2, APC, APCDD1, APH1B, APLP1, APOA2, APOA5, APOB, APOBEC1, APOBEC2, APOBEC3A, APOBEC3C, APOBEC3G, APOC2, APOC3, AQP1, AQP10, AQP12A, AQP2, AQP4, KANK4, SPEG
Column: pone.0104158.s010.pdf-3-ANKRD21

Genes (34): ACER1, ACTRT2, AQP6, AQP7, AQP8, ARHGAP8, ARHGDIB, ARHGEF1, ARHGEF10, ARHGEF16, ARHGEF18, ARHGEF19, ARHGEF4, ARHGEF7, ARID3A, ARMC3, ARNT, ARNT2, ARRDC1, ART1, ASB10, ASB16, ASB2, ASB4, ASB5, ASCL2, ASNS, ASZ1, ATAD3C, ATM, ATP10A, ATP12A, ODAD2, SRRT
Column: pone.0104158.s010.pdf-4-AQP5

Genes (40): ADGRB1, ATP1A3, ATP1A4, ATP2A3, ATP4A, ATP4B, ATP5MC2, ATP5MF, ATP6V0A4, ATP6V0C, ATP6V0D2, ATP6V1B1, ATP6V1E2, ATP8A2, ATRNL1, ATXN3, AXIN1, AZGP1, B3GALNT1, B3GALT2, B3GALT5, B3GAT1, B3GNT4, B3GNT5, B3GNT8, B4GALNT3, B4GALNT4, B4GALT6, BAALC, BACE2, BACH1, BAGE, BAK1, BANK1, BARHL1, BARHL2, BASP1, BBS5, LPCAT2, NKX3-2
Column: pone.0104158.s010.pdf-5-ATP1A1

Genes (36): BCAR3, BCAS1, BCAT1, BCL11A, BCL2, BCL9L, BDH1, BDH2, BDKRB1, BFSP2, BIK, BIRC7, BLK, BLMH, BLVRA, BMP4, BMP6, BMP7, BMP8A, BMP8B, BMPER, BNC1, BNIP3, BOC, BOLL, BPHL, BPI, BPIFB2, BPIFB6, BPIFC, BRDT, BRF1, BRSK2, CELF6, CEND1, MEPCE
Column: pone.0104158.s010.pdf-6-BCAN

Genes (31): BSG, BSND, BTBD3, BTBD6, BTC, BTD, BTG3, BTG4, BTNL2, BTNL8, BTNL9, C11orf16, CABCOCO1, CCDC177, EAPP, ERP27, FAM181A, FAM222A, GPR15LG, HOGA1, JAKMIP3, PATE2, POPDC1, PYROXD2, TBATA, TMEM258, TSPOAP1, VRTN, VSTM4, WBP1L, ZBTB46
Column: pone.0104158.s010.pdf-7-BRUNOL6

Genes (33): C16orf54, C1QA, C1QB, C1QC, C1QL1, C1orf115, C1orf116, C1orf87, C1orf94, CCDC102B, CCDC181, CD93, CIMAP1D, CIMAP3, CIROZ, CRCT1, FAM163A, GCSAML, HENMT1, KLHL36, LRRC75A, MAB21L3, NIBAN1, NPAP1, PEAK3, PPP1R36, PRELID3A, RNF207, RNF220, SLC25A47, SPRTN, SRARP, UNKL
Column: pone.0104158.s010.pdf-8-C14orf50

Genes (30): BPIFA2, BPIFA3, BPIFB1, BPIFB3, BPIFB4, C1QTNF5, C20orf141, C22orf15, C22orf23, C3orf22, CCM2L, CEP15, CFAP91, CIMIP1, CNBD2, CNRIP1, EVA1C, FERMT1, MEMO1, NRSN2, PDXK, PPDPF, RBBP8NL, SCP2D1, SIRAL2, SLX9, SSUH2, SYNDIG1, TOX2, UNC80
Column: pone.0104158.s010.pdf-9-C1QTNF1

Genes (36): C3orf52, C3orf62, C4BPB, C6orf118, C6orf15, C9orf78, CA1, CA13, CA3, CA4, CA5A, CA7, CABP2, CABP4, CABP5, CABP7, CABYR, CACHD1, CGAS, DCANP1, FAM135B, FAXDC2, GLIPR2, NDUFAF3, NXNL2, ORAI2, PAXX, PPP1R17, PXDC1, RIPOR2, RSPH9, SAPCD2, SOFU1, SPTSSB, TMEM243, TXNDC15
Column: pone.0104158.s010.pdf-10-C3orf52

Genes (38): CACNA1C, CACNA1D, CACNA1G, CACNA1S, CACNA2D1, CACNB1, CACNG3, CACNG5, CACNG6, CAD, CALCA, CALCB, CALCR, CALN1, CAMK4, CARD10, CARD11, CARD14, CARD8, CASP1, CASP10, CASP14, CASP2, CASP4, CASP8, CASQ1, CASQ2, CASR, CAV3, CBFA2T3, CBLC, CBLN1, CBLN4, CBR3, CBS, CCDC27, CFAP45, ERC2
Column: pone.0104158.s010.pdf-11-CACHD1

Genes (34): CCDC42, CCDC47, CCDC60, CCDC8, CCIN, CCK, CCKAR, CCL1, CCL11, CCL13, CCL14, CCL16, CCL18, CCL20, CCL26, CCL3L1, CCL4, CCL7, CCL8, CCNA1, CCND1, CCND2, CCNF, CCNJ, CCR10, CCR3, CCR9, CD160, CD164L2, CD19, CDK20, CFAP100, DRC2, EFCC1
Column: pone.0104158.s010.pdf-12-CCDC37

Genes (37): CD1A, CD1B, CD1D, CD1E, CD209, CD22, CD226, CD248, CD300C, CD300E, CD300LB, CD300LF, CD33, CD34, CD37, CD38, CD44, CD48, CD53, CD6, CD72, CD79A, CD79B, CD80, CD86, CD8A, CD8B, CDA, CDC42EP3, CDCA7, CDCP1, CDH1, CDH13, CDH16, CDH17, CDH18, CDH20
Column: pone.0104158.s010.pdf-13-CD19

Genes (27): ADAP2, CDH26, CDH3, CDH5, CDK10, CDK3, CDK5R1, CDK5R2, CDKL1, CDKL2, CDKN1C, CDKN2A, CDKN2B, CDSN, CDX2, CDYL, CEACAM1, CEACAM3, CEACAM4, CEACAM5, CEACAM6, CEACAM7, CEACAM8, CEBPE, CELSR1, CELSR3, TMEM121B
Column: pone.0104158.s010.pdf-14-CDH22

Genes (42): AGAP1, CCT8L2, CES1, CETN1, CFB, CFC1, CFH, CFTR, CGA, CGB1, CGB5, CGREF1, CH25H, CHAD, CHAF1B, CHD5, CHFR, CHGA, CHI3L2, CHN2, CHODL, CHRFAM7A, CHRM1, CHRNA2, CHRNA4, CHRNB3, CHRNB4, CHRND, CHST10, CHST2, CHST3, CHST4, CILP2, CIZ1, CKB, CKM, CKMT1B, CKMT2, CSGALNACT1, NLRP3, SLC25A39, VSX2
Column: pone.0104158.s010.pdf-15-CENTG2

Genes (41): CLCA2, CLCNKB, CLDN10, CLDN11, CLDN14, CLDN15, CLDN17, CLDN18, CLDN4, CLDN6, CLDN9, CLEC12A, CLEC12B, CLEC14A, CLEC1A, CLEC3A, CLEC3B, CLEC4C, CLEC4D, CLEC4E, CLEC4F, CLEC4G, CLEC4M, CLEC5A, CLEC9A, CLIP3, CLPS, CLTCL1, CMKLR1, CMTM2, CMTM3, CMTM5, CMTM8, CNFN, CNGA1, CNGA3, CNGB1, CNIH3, CNNM1, CNR1, CNTN2
Column: pone.0104158.s010.pdf-16-CLC

Genes (37): CNTN6, CNTNAP2, CNTNAP4, COG2, COL11A2, COL12A1, COL14A1, COL15A1, COL23A1, COL2A1, COL6A2, COL6A3, COL7A1, COL8A2, COL9A1, COLEC10, COMP, COMT, COQ3, CORO2B, COTL1, COX4I2, COX7A1, COX8C, CPA1, CPA2, CPA3, CPA4, CPA5, CPA6, CPLX2, CPNE4, CPNE5, CPNE7, CPNE9, CPO, CPT1A
Column: pone.0104158.s010.pdf-17-CNTN4

Genes (32): CPT1C, CR1, CRABP1, CRB3, CRH, CRHR1, CRHR2, CRIP1, CRIP2, CRISPLD1, CRISPLD2, CRMP1, CRNN, CRTAM, CRYGA, CRYGD, CSF1R, CSF2, CSF2RB, CSF3, CSF3R, CSH1, CSH2, CSNK1A1L, CSPG5, CSRP3, CST1, CST11, CST2, CST4, CST5, NCAN
Column: pone.0104158.s010.pdf-18-CPT1B

Genes (40): CELF2, CHST14, CST9L, CTBP2, CTHRC1, CTLA4, CTPS1, CTRB1, CTRC, CTSE, CTSG, CTSV, CTSZ, CTTNBP2, CXADR, CXCL12, CXCL5, CXCL6, CXCR4, CYB561, CYB5R2, CYBRD1, CYGB, CYP11B1, CYP11B2, CYP17A1, CYP19A1, CYP1A2, CYP24A1, CYP26B1, CYP26C1, CYP2E1, CYP3A43, CYP4X1, CYP4Z1, CYP8B1, CYTL1, DAB1, GJA10, GJD4
Column: pone.0104158.s010.pdf-19-CST9L

Genes (33): ACKR1, ASAP3, BHLHE40, DAB2IP, DAP, DAPK2, DBH, DBN1, DCC, DCD, DCDC2, DCHS2, DCLK1, DCLRE1C, DCUN1D1, DDAH2, DDR2, DDX43, DDX49, DEF6, DEFA1, DEFA3, DEFA4, DEFA5, DEFA6, DEFB103A, DEFB105A, DEFB106A, DEFB118, DEFB119, DEFB123, DEFB125, DEFB126
Column: pone.0104158.s010.pdf-20-DAB1

Genes (27): DEFB129, DEFB132, DEGS1, DEGS2, DENND2D, DENND3, DES, DGKE, DGKI, DHDDS, DHX33, DIO2, DIO3, DIRAS3, DISP1, DISP2, DKK3, DKKL1, DLEC1, DLG2, DLGAP1, DLGAP4, DLK1, DLX1, DLX2, DLX5, HSD17B14
Column: pone.0104158.s010.pdf-21-DEFB126

Genes (35): CALY, DMC1, DMRT2, DNAH17, DNAH3, DNAH5, DNAI1, DNAI2, DNAJA4, DNAJB1, DNAJB6, DNAJB8, DNAJC5B, DNASE1L2, DNM3, DNMT3A, DNTT, DNTTIP2, DOCK2, DOK1, DPEP2, DPH1, DPP6, DPPA3, DPYS, DPYSL4, DRD1, DRD2, DRD4, DRD5, DSC1, DSC3, DSCAML1, MUCL3, SYNM
Column: pone.0104158.s010.pdf-22-DLX5

Genes (35): CLXN, DLK2, DNAAF4, DTNBP1, DUSP2, DUSP4, DYDC1, DYNC1I1, DYRK4, DZIP1, EBF1, EBI3, ECE1, ECEL1, ECHDC3, ECRG4, EDN2, EDN3, EDNRB, EEF1A2, EFCAB3, EFEMP1, EFNA5, EFNB2, EFNB3, EFS, EGF, EGFL7, EGR2, EGR3, LPAR2, LPAR3, MREG, NECAB2, RIPPLY3
Column: pone.0104158.s010.pdf-23-DSCR10

Genes (39): ADGRE3, AGO4, AHSP, EIF5A2, ELANE, ELAVL3, ELAVL4, ELOVL4, ELSPBP1, EMCN, EMILIN2, EMILIN3, EMX1, EMX2, ENG, ENOSF1, ENPP5, ENPP6, ENPP7, ENSA, ENTPD2, ENTPD3, EOMES, EPB41L1, EPB41L3, EPHA2, EPHA3, EPHA4, EPHA5, EPHA7, EPHB3, EPN3, EPO, EPOR, EPS8L1, EPS8L3, EPX, ERBB4, ESM1
Column: pone.0104158.s010.pdf-24-EHF

Genes (29): EDDM3B, ESPN, ESR1, ESR2, ESRRB, ETV7, EVC2, EVI2A, EVX1, EYA4, F10, F12, F2, F2R, F2RL1, F2RL2, F5, F7, FABP1, FABP6, FADS2, FAIM2, FAM107B, FAM13A, GTSF1, OTULINL, PCED1B, RFLNA, TAFA4
Column: pone.0104158.s010.pdf-25-ESM1

Genes (36): CALHM1, DIPK1B, FAM3B, FAM78A, FAM89A, FAT2, FBLIM1, FBLN1, FBLN2, FBN1, FBN2, FBXL16, FBXL2, FBXL5, FBXO17, FBXO25, FBXO39, FBXW12, FCER1G, FCER2, FCGBP, FCGR1A, FCGR3A, FCGR3B, FCN1, FCN2, GARIN3, GARIN4, GARIN6, NKAIN1, NXPE3, RIMKLA, SACK1F, TENT5B, TLCD3A, TLCD3B
Column: pone.0104158.s010.pdf-26-FAM26B

Genes (31): FCRL2, FCRL3, FCRL5, FCRLB, FES, FEZ1, FFAR1, FFAR2, FFAR3, FGD2, FGF1, FGF17, FGF19, FGF2, FGF20, FGF21, FGF22, FGF23, FGF6, FGF7, FGF8, FGFBP1, FGFR1, FGL1, FGL2, FHL2, FHL5, FHOD1, FKBP1B, FLG, FOXS1
Column: pone.0104158.s010.pdf-27-FCN2

Genes (33): FLNC, FLRT2, FLT3, FLT4, FMNL1, FMO3, FN3K, FOLR1, FOSL1, FOXB1, FOXC1, FOXD1, FOXD2, FOXD3, FOXD4L1, FOXD4L4, FOXE1, FOXE3, FOXF1, FOXF2, FOXG1, FOXI1, FOXL2, FOXN1, FRMD4A, FRMD5, FRMPD2, FRZB, FSCN1, FSD1, FSHB, FSHR, FTMT
Column: pone.0104158.s010.pdf-30-FLJ46365

Genes (33): FUT4, FUT6, FUT8, FXYD2, FXYD4, FXYD7, FYN, FZD2, FZD6, FZD7, FZD9, GABBR2, GABRA5, GABRA6, GABRG3, GABRP, GADL1, GAL3ST3, GALNT12, GALNT14, GALNT7, GALNT8, GALNTL5, GALR1, GAS2L1, GAS6, GAS7, GATA2, GATA3, GATA4, GATA5, GBP5, GBX2
Column: pone.0104158.s010.pdf-31-FTMT

Genes (34): ARHGEF25, GCK, GCM2, GCNT1, GCNT3, GDAP1L1, GDF10, GDF2, GDF5, GDNF, GDPD3, GFAP, GFI1, GFOD1, GFPT2, GFRA3, GFRA4, GGTLC1, GH1, GH2, GHRH, GHSR, GIMAP5, GIMAP7, GIP, GJA3, GJA4, GJB2, GJB4, GJB5, GJB6, GK2, GKN1, GLIS1
Column: pone.0104158.s010.pdf-32-GCET2

Genes (30): CMKLR2, COLGALT2, GLP1R, GLP2R, GLS, GMFG, GML, GNA11, GNA14, GNAL, GNAS, GNB4, GNG12, GNG4, GNGT2, GNMT, GNRH2, GNRHR, GOLGA8A, GOLM1, GOLT1A, GP1BB, GPA33, GPAM, GPC2, GPD1L, GPLD1, GPNMB, HPDL, NOP53
Column: pone.0104158.s010.pdf-33-GLOXD1

Genes (35): ADGRA1, ADGRA2, ADGRF4, ADGRF5, ADGRG5, GPR12, GPR132, GPR141, GPR142, GPR148, GPR150, GPR160, GPR162, GPR25, GPR27, GPR32, GPR35, GPR42, GPR45, GPR6, GPR78, GPR83, GPR84, GPR88, GPSM1, GPT, GPX1, GPX3, GPX7, GRAMD2B, GRAP2, HCAR2, HCAR3, TAMALIN, TECR
Column: pone.0104158.s010.pdf-34-GPR109A

Genes (31): GRB7, GREM1, GRHL3, GRIA2, GRIK5, GRIP1, GRK1, GRK7, GRM4, GRM6, GRM8, GSC, GSC2, GSTM2, GSTM5, GSTO2, GSTP1, GSX1, GUCA2A, GUCY1A1, GUCY1A2, GULP1, GYPA, GYPB, GYPE, GZMA, GZMB, GZMH, GZMK, GZMM, HHATL
Column: pone.0104158.s010.pdf-35-GRB7

Genes (38): ALPK2, H1-1, H1-7, H2AC11, H2AC13, H2AC14, H2AC6, H2AC8, HAND1, HAND2, HAPLN1, HAPLN4, HAS1, HAVCR2, HBD, HBE1, HBG1, HBQ1, HBZ, HCLS1, HCN2, HCN4, HCRTR2, HDAC3, HDGF, HECW1, HEMGN, HES4, HES6, HEXIM1, HEYL, HGF, HGFAC, HIF3A, HIPK4, HJV, MACROH2A1, NCKAP1L
Column: pone.0104158.s010.pdf-36-H19

Genes (34): H2AC18, H2AC25, H2BC26, H2BC9, H3C1, H3C12, H3C4, H3C7, H3C8, H4C13, H4C6, HK1, HK2, HK3, HLA-A, HLA-C, HLA-DQB2, HLA-DRA, HLA-DRB5, HLA-E, HLA-G, HLF, HMGA1, HMGCS2, HMGN3, HNF4A, HOXA1, HOXA11, HOXA13, HOXA2, IFFO1, MNX1, RBMXL2, ZNF875
Column: pone.0104158.s010.pdf-37-HIST1H2AK

Genes (33): HOXA4, HOXA5, HOXA6, HOXA7, HOXA9, HOXB1, HOXB2, HOXB4, HOXB8, HOXC10, HOXC11, HOXC5, HOXD1, HOXD11, HOXD13, HOXD3, HOXD4, HOXD8, HOXD9, HPCA, HPCAL1, HPSE, HRC, HRH1, HRH2, HRH3, HSD17B2, HSDL1, HSPA12B, HSPA2, HSPA6, HSPB8, HSPB9
Column: pone.0104158.s010.pdf-38-HOXA3

Genes (37): CCDC106, FOXN2, HTN1, HTR1D, HTR1F, HTR2B, HTR3B, HTR3C, HTR3D, HTR3E, HTR7, HTRA3, HYAL1, HYAL2, HYAL4, HYDIN, HYPK, ICA1, ICAM2, ICAM3, ID4, IFITM1, IFNA1, IFNA13, IFNA14, IFNA17, IFNA21, IFNA4, IFNA8, IFNB1, IFNG, IFT57, IGF1R, IGF2, IGF2BP1, IGF2BP2, IGFALS
Column: pone.0104158.s010.pdf-39-HSPB9

Genes (33): CXCR2, IFNL1, IFNL3, IGFBP5, IGFBP7, IGLL1, IGSF11, IKBKE, IL10, IL10RA, IL12RB2, IL16, IL17RE, IL18BP, IL19, IL1A, IL20, IL20RA, IL21R, IL22, IL23A, IL24, IL25, IL3, IL36B, IL36G, IL36RN, IL37, IL5RA, ILDR1, IMPA1, IMPDH1, INA
Column: pone.0104158.s010.pdf-40-IGFALS

Genes (35): INHBC, INHBE, INPP5B, INPP5E, INS, INSL3, INSL4, INSL5, INSL6, INSM2, INSR, IQCF2, IQCH, IRAK3, IRF4, IRGC, IRX2, IRX4, IRX5, ISG20L2, ISLR, ISYNA1, ITGA2B, ITGA3, ITGA9, ITGAD, ITGB2, ITGB7, ITGB8, ITGBL1, ITIH1, ITIH3, ITPKB, ITPR2, MKX
Column: pone.0104158.s010.pdf-41-INHA

Genes (35): GPR180, ITPR3, IVL, IZUMO1, JAKMIP1, JAM2, JMJD4, JPH1, KALRN, KCNA10, KCNA6, KCNA7, KCNAB1, KCNAB2, KCNB2, KCNC1, KCNC3, KCNC4, KCNE3, KCNG1, KCNG3, KCNG4, KCNH4, KCNH5, KCNH8, KCNIP1, KCNIP2, KCNJ1, KCNJ10, KCNJ12, KLHL40, KRT73, KRT74, KRT75, KRT78
Column: pone.0104158.s010.pdf-42-ITPR3

Genes (29): CTIF, KCNJ15, KCNJ9, KCNK10, KCNK12, KCNK13, KCNK16, KCNK17, KCNK18, KCNK3, KCNK9, KCNMA1, KCNMB1, KCNMB3, KCNMB4, KCNN4, KCNQ1, KCNQ3, KCNQ4, KCNQ5, KCNS2, KCNS3, KCTD1, KCTD12, KCTD17, KCTD8, KDR, KHNYN, PRUNE2
Column: pone.0104158.s010.pdf-43-KCNJ15

Genes (37): CCDC183, ELAPOR1, FAM171B, HHIPL1, HHIPL2, KIAA1143, KIF17, KIF3C, KIF5A, KIR2DL1, KIR3DL1, KIR3DL3, KIRREL1, KIRREL2, KISS1, KL, KLC3, KLF14, KLF17, KLF2, KLF4, KLHDC7A, KLHDC7B, KLHL1, KLHL6, KLK1, KLK10, KLK12, KLK14, KLK15, KLK2, KLK3, KLK4, KLK5, KLK6, PPP4R4, TMEM200A
Column: pone.0104158.s010.pdf-44-KIAA0980

Genes (31): KLK9, KLRC1, KLRD1, KRT1, KRT12, KRT13, KRT14, KRT15, KRT16, KRT17, KRT2, KRT20, KRT25, KRT26, KRT27, KRT4, KRT5, KRT6A, KRT6B, KRT6C, KRT7, KRT71, KRT76, KRT77, KRT79, KRT9, KRTAP10-8, KRTAP11-1, KRTAP13-1, KRTAP13-3, NAT14
Column: pone.0104158.s010.pdf-45-KLK6

Genes (32): KRT31, KRT32, KRT33B, KRT34, KRT35, KRT36, KRT38, KRT82, KRT83, KRT84, KRT85, KRT86, KRTAP15-1, KRTAP17-1, KRTAP19-3, KRTAP19-5, KRTAP19-7, KRTAP20-1, KRTAP21-1, KRTAP22-1, KRTAP4-2, KRTAP4-4, KRTAP6-1, KRTAP6-2, KRTAP8-1, KRTAP9-3, KRTCAP3, LACRT, LACTB, LAG3, LAIR1, LAIR2
Column: pone.0104158.s010.pdf-46-KRTAP13-4

Genes (40): LALBA, LAMA1, LAMC2, LAMC3, LAPTM5, LAT2, LAX1, LCE1A, LCE1B, LCE1C, LCE1D, LCE1E, LCE1F, LCE2B, LCE2C, LCE2D, LCE3A, LCE3C, LCE3D, LCE3E, LCE4A, LCE5A, LCN1, LCN6, LCP2, LDB2, LDB3, LDHAL6A, LDHB, LDHC, LEFTY2, LEP, LGALS14, LGALS3, LGALS3BP, LGALS4, LGI1, LHFPL2, LHX1, P3H2
Column: pone.0104158.s010.pdf-47-LAIR2

Genes (23): LHX3, LHX4, LHX6, LIF, LIFR, LILRA1, LILRA2, LILRA3, LILRA4, LILRA5, LILRB2, LILRB3, LILRB4, LILRB5, LIMD2, LIMK1, LIMS1, LIPC, LMAN1L, LMO2, LMO7, LMOD1, LMX1A
Column: pone.0104158.s010.pdf-48-LHX2

Genes (27): LOX, LPL, LPO, LPXN, LRAT, LRFN3, LRFN4, LRIT1, LRP3, LRPAP1, LRRC15, LRRC17, LRRC2, LRRC3, LRRC37A, LRRC4, LRRC7, LRRC8C, LRRN2, LSP1, LST1, LTA, LTB4R, LTBR, LTC4S, LTF, LTK
Column: pone.0104158.s010.pdf-49-LOC253012

Genes (33): LXN, LY6D, LY6G6C, LY75, LY86, LY9, LYNX1, LYPD2, LYPD3, LYPD4, LYZL4, LYZL6, LZTS1, MAB21L1, MACF1, MADD, MAFB, MAG, MAGEL2, MAGI2, MALL, MAP1A, MAP1B, MAP3K14, MAP4K1, MAP6D1, MAPK13, MAPK15, MAPK8IP1, MARCHF1, MARCHF3, MARCO, MAS1L
Column: pone.0104158.s010.pdf-50-LXN

Genes (24): MATK, MATN2, MATN4, MBL2, MBP, MC2R, MC3R, MC4R, MCAM, MCF2L, MCF2L2, MCOLN3, MEF2C, MEFV, MEST, METRN, MFAP2, MFAP4, MFAP5, MFNG, MFRP, MGAM, MGAT4C, SLC49A3
Column: pone.0104158.s010.pdf-51-MASP1

Genes (39): IRAG1, MMP14, MMP25, MMP26, MMP27, MMP3, MMP9, MMRN2, MNDA, MOG, MORF4L1, MOXD1, MPG, MPI, MPO, MPP2, MPP7, MRGPRF, MRGPRX1, MRGPRX2, MRGPRX4, MRPL20, MS4A1, MS4A10, MS4A12, MS4A2, MS4A3, MS4A4A, MS4A5, MS4A6A, MS4A7, MSC, MSH3, MSLN, MSR1, MST1R, MSTO1, MSX1, PRSS38
Column: pone.0104158.s010.pdf-53-MMP1

Genes (35): CDHR5, MSX1, MT1B, MT3, MT4, MTHFD2, MTMR11, MTNR1A, MTNR1B, MUC15, MUC17, MUC3B, MUC4, MUC5AC, MUC5B, MX2, MYADM, MYF5, MYF6, MYH4, MYH6, MYH7, MYL1, MYL11, MYL2, MYL3, MYL4, MYL5, MYL7, MYL9, MYLK, MYLK2, MYO10, MYO18B, TC2N
Column: pone.0104158.s010.pdf-54-MSX1

Genes (33): MYO3A, MYO5A, MYOCD, MYOD1, MYOM1, MYRIP, MYT1, NACA2, NANOS1, NAPRT, NBL1, NCR2, NCSTN, NDN, NDRG2, NDRG4, NDUFA8, NEBL, NEFH, NEFM, NEGR1, NEIL1, NEK3, NLRP10, NLRP11, NLRP12, NLRP14, NLRP2, NLRP4, NLRP5, NLRP7, NLRP8, NLRP9
Column: pone.0104158.s010.pdf-55-MYO3A

Genes (42): NETO2, NEUROD2, NEUROD6, NEUROG1, NEUROG2, NF1, NFAM1, NFASC, NFE2L3, NGB, NGEF, NGFR, NHLH1, NHLH2, NHP2, NID2, NINJ2, NKG7, NKX6-1, NKX6-2, NLGN2, NMBR, NME4, NME5, NMUR1, NMUR2, NOL10, NOL4, NOMO1, NOS1, NOS3, NOTCH3, NOTCH4, NOVA1, NOVA2, NOX4, NOXA1, NPAS1, NPAS4, NPB, NPBWR2, TMEM147
Column: pone.0104158.s010.pdf-56-NES

Genes (36): CABS1, CIMAP1A, GARIN1B, MBOAT2, NPR3, NPTX2, NPY, NPY5R, NQO1, NR0B2, NR1H3, NR1I3, NR2E1, NR2E3, NR4A1, NRIP2, NRN1, NRP2, NRXN1, NTF3, NTNG2, NTRK3, NTS, NTSR1, NUCB1, NUDT14, NUDT2, NUMBL, NUP155, NUP50, NUP58, OAT, OBP2A, OBP2B, OCA2, OCM
Column: pone.0104158.s010.pdf-57-NPDC1

Genes (40): OGDH, OGFR, OLFM1, OLFM2, OLFM4, OLFML2A, OPCML, OPN4, OPRD1, OPTC, OR10A5, OR10H1, OR10H2, OR10H3, OR12D2, OR12D3, OR1A2, OR1D2, OR1E2, OR1F1, OR1G1, OR1N1, OR2A4, OR2C1, OR2C3, OR2F1, OR2K2, OR2L13, OR2V2, OR3A1, OR3A3, OR51B4, OR5I1, OR5P2, OR5P3, OR5V1, OR7A17, OR7A5, OR7C1, OR7C2
Column: pone.0104158.s010.pdf-58-ODF3

Paper: PMC4122406 (part 1 of 2)
